Source: Rummagene, which extracts columns of genes from supplementary tables. Genes are given as human symbols even where the study used another organism, and not in the table's order.

Genes (1512): PGD, DUSP16, CSAD, APP, ATG4C, ANKRD49, NCAM1, SLC38A2, TLN1, PADI2, HAUS2, WASF2, COBL, CNTN1, PLLP, CRTAC1, PVR, SLC11A2, FIGN, COPS2, UNC5C, OPALIN, ST18, HLTF, MAN1C1, NKIRAS2, FASTKD4, UBE4A, EN2, PDZD8, NSD1, SGPP1, SLC33A2, RBMX, QDPR, ME2, ARHGEF2, RAC1, IPPK, COL9A2, RIMS2, SOX10, DYNLL2, NF2, BZW1, RALGDS, GAL3ST1, DHX16, CDADC1, MAP3K7, FAIM, HERPUD2, ACTL6A, EFNB3, ZFYVE27, SLC1A1, STK39, SEC13, UBE2J2, CDC42EP2, STT3A, DYNLL1, PCGF3, EFNA1, NCOA2, C1QL1, PAN2, DUSP26, WDR26, PLAT, TRIM24, ELOVL6, ILF2, AFG2B, ATP2C1, NPAT, SLC35A4, KIF13B, HUWE1, ATP11A, RNF43, LMAN1, C1GALT1C1, CD9, HNRNPAB, PSKH1, PAK5, INTS4, TPST1, LPCAT2, STX6, GADD45GIP1, ZZZ3, PPM1D, COMMD1, LBR, MACROH2A2, FZD3, RBM4B, YTHDF3, TRIP11, HOMER3, TM9SF3, ZFAND3, RAP1GDS1, AIG1, SFTPC, CCNDBP1, ZDHHC8, GTF2F1, PHACTR1, CCNYL1, RPP40, RHOG, LMTK1, RAP1GAP, NIPA1, PLEKHG3, SDF4, SBDS, BET1, GRB2, CERS2, DUSP28, CNMD, PIP4P1, SEC24A, DIP2B, DEGS1, BACE1, GFOD1, SMURF1, PHACTR3, DCPS, HAPLN2, RNF122, STX17, PNPT1, ZCRB1, NUDT18, SRP54, ARRDC2, RAP1A, TMEM106B, CXCL12, NMRAL1, HHIP, GNG8, DAAM1, DNAJB12, IFT140, MARCKS, DSCAM, GTF2F2, MON2, OTUD7B, ACY1, ZBED4, STMN4, ANKRD28, ADI1, AACS, IDH1, CAPZA1, CHMP2A, LLGL1, SEMA3E, STOX2, STARD3NL, MSH3, TIMP2, JMY, TRIP12, WIPF1, TMEM33, PCOLCE2, FDPS, RYBP, PES1, CUL9, SLC22A5, NKX6-2, ABCA2, PTK2, RASSF8, SH3GLB1, PCM1, LRRC42, PAK2, NINJ1, RNASEH2B, TM2D3, TMTC2, PEX3, SIAH2, COBLL1, MTMR2, CIAPIN1, NRAS, SPATA6, AMD1, RALY, ATF6, SNX30, GNAI1, TCF25, SAMD8, ALDH3A2, PTPRO, SRFBP1, PACS2, COMMD9, MVD, MAP6D1, RAPGEF1, MTHFSD, RAN, SLC25A15, CALU, PRIMA1, GJB1, SDF2L1, C1QB, TXLNA, USP16, SLC35B2, UBE2E2, GNPAT, SEMA3D, L3MBTL2, HDAC1, AP3M1, UST, TMEM9B, ARAF, MGLL, ST8SIA3, FAM174A, SCAF8, DNAAF5, TMEM108, VPS8, ANK3, MOBP, CREB3L2, GNB4, NUDT16L1, ENTR1, SH3BP5, LYSMD3, RIOX2, CLIC4, TCP11L2, GALNT13, BAZ1A, NPC1, CNTN3, EGFLAM, PRRC1, SLC45A3, TMEM181, POLR2A, GMNN, PPP3CB, LPAR1, TAF11, TMEFF1, LAMP1, RBL2, RHOA, PLEKHG1, CLN8, TNFRSF21, AEBP2, RAB32, SLC16A7, KDM1B, H2AJ, HR, CDK14, RPS27, GRHPR, ANLN, TFDP1, SLC71A1, INTS7, TMEM163, CCNJL, MRPL14, DDR1, ADIPOR2, JOSD2, BMF, KCNJ10, UNC5B, PHYHIP, TMBIM4, CLDN11, CYTH1, EDEM3, CASK, TAB2, TSHZ1, PSME4, LRRC28, CD53, BICD1, GPR34, FZD5, NFASC, MAP2K5, CHN2, LIG3, SUSD4, PLPP2, UBE2D1, PLAAT3, ELL2, TCF7L2, TMEM14C, C1QA, RHOBTB3, MAPK7, SEL1L, MXD1, PEX1, YEATS2, GNL2, ELOVL1, FGFR1OP2, WLS, PSMB6, HINT3, THSD7A, PHLDA1, C1QC, BRWD3, NVL, EIF5, MRPL48, ORMDL2, CDC40, B3GAT1, CPOX, ETV1, JAM3, MTIF2, RNF41, SYMPK, FAABTP, WDSUB1, TSPAN12, GSPT1, SEMA5A, VAT1, RAB39B, SPTLC1, ZFP64, CC2D1B, TES, STIMATE, NOL3, DNAJC11, GTF2H1, MAN2B1, GSTP1, TMEM134, CD82, PEX2, FBXO36, BMP2, PRICKLE1, LY86, TGFBR1, RERE, CDH10, CEMIP2, EIF2AK1, FRMD5, ZDHHC14, P2RY13, GTF3A, GNA12, EIF4E2, ILK, TTYH2, PRKCSH, SHROOM3, TDRD7, OSTM1, HACD1, GPR37, PDE7A, ADIPOR1, TSSC4, TPM1, EPC1, ZFP14, NFE2L3, NRDC, GNPNAT1, CFL2, PELI1, MICALL1, SCARB2, EIF2B3, CSTB, CCDC134, HOOK3, RBM3, PCDHB10, APBB2, INTS6L, AGPAT4, UCKL1, RNPC3, PSAT1, FECH, LIMS2, STARD13, GPC1, ETV3, ANKS1B, EIF2S2, IRX1, PPFIBP1, TMEM123, DCAF7, ARHGDIA, SOCS6, KIF1B, HSD17B7, ATP6V1G1, BCAS1, GAL3ST4, S100A6, EPHB1, CASKIN2, TBC1D14, PPP2R2C, MRPL20, SBF1, ST6GALNAC3, PANX1, ARPC1A, MAP4K4, NOLC1, SLC71A2, FBXO32, HDLBP, DLL1, MPHOSPH6, MTHFD2, CDS2, TYROBP, ARHGEF7, NCBP2, FKBP15, HIRIP3, DENND5A, DTX1, TRIO, ENPP4, WDFY1, NCAPG2, GAMT, DACT3, GOLGA4, ITGB4, TMEFF2, QRICH1, NUDT16, PLEKHA1, MPPE1, CDYL, YPEL2, REEP3, TWF1, PDK1, SRSF2, HACL2, SNX33, LZTFL1, PCYT1A, OMG, USP39, TRIM59, SLCO3A1, ACAT2, PROX1, BSDC1, SGO2, DNAJC24, TSPAN17, HADHA, DCT, JARID2, HEXB, TMEM98, P2RX4, NPM3, KANK1, RAB2B, PHC2, BCAR1, PCDH7, LAPTM5, ZBTB43, FMNL2, STAM2, XRCC1, ZZEF1, IPO13, PYCR2, CALD1, CACNB4, STARD3, BCAT1, VPS53, GPR17, CARHSP1, NOL7, CLIP3, NARF, GMFB, GRIK5, SLC31A2, DGAT2, PTGR3, FRMD4A, ERBB4, FKBP9, CYFIP2, SOX6, MYCL, KIF5B, RPS12, SCN8A, MBNL2, EVI2A, RAB33A, SEMA4C, WARS1, TBC1D9B, CHFR, BMP4, ATP5MC2, SPTLC2, PSMD6, PHF20L1, VPS36, HADH, GAS7, OGA, CPSF6, PALS1, GRB14, KIF26A, URM1, NT5E, POMGNT1, SH3GL3, LDB3, TRIP4, SYTL2, DOP1B, EIF5A2, SLAIN1, ARL5B, RBBP4, FUBP1, PRKCZ, DOCK4, ST3GAL6, S100A16, PHLDB1, DYNC1LI1, CENPQ, ABTB2, THOC6, NDRG1, RPS6, CCL3, SYNPO, SPOP, S1PR5, EIF4A1, RNPEPL1, SRSF11, MTUS1, BIN1, FIGNL1, PCDHB15, HIPK2, GRIA4, DERA, TSC22D4, CYLD, MVK, ERBIN, LPGAT1, DLL3, FAR1, ZBTB1, TTLL7, LBH, DUSP9, SLK, PTPN11, NEK3, PAPSS1, ITGB8, NR2C1, NCOA3, ACER3, SV2A, CGRRF1, NEDD1, STAT1, DUSP7, VCAN, FBXO45, FUBP3, TPD52, DCP1A, NIPSNAP3A, NFATC3, PYCR1, GSN, KAT2B, ACSL3, SEC62, AGFG1, PIAS4, ENPP6, SPAST, RAD23B, CDV3, RAB21, GLTP, LATS2, MDM2, USP48, STAMBP, TPD52L2, TMEM117, SYNGR1, MEGF9, SIVA1, GPR155, ULK2, NFKBIE, TCF12, SRSF9, CTSS, MMP2, CNOT6, NKTR, RIOK2, TNKS, TDRKH, CLN5, MTAP, DLGAP2, SCFD1, PTP4A1, SPART, NHERF2, CDC7, PIGZ, GMCL1, RNF13, SGCE, MYT1, UBE2J1, TGFA, LIPA, CDH11, KLHL4, PRKG2, GPR62, TRIM36, CYP27A1, NSMCE3, TSPAN2, ZFPM1, PLCH2, SEZ6L, DEPDC1B, MSTO1, ACVR2B, PIK3C2A, HEATR5A, RASAL2, MLH1, SOCS5, TNS3, STK10, TBC1D16, E2F3, PAK1, TULP4, SNX5, EXOC6B, IL17RA, RAB4A, CLTA, DSCAML1, SGCB, EHD1, KLF13, BICD2, MRPL53, CYTH2, IFNAR2, KCNA1, RABGAP1L, CEP97, TMEM141, GAB1, IQCE, AGO1, MBD5, VBP1, GNG4, COPA, OSBP, USP25, CCDC89, BCL7A, SLC25A51, LRRTM2, ABLIM2, KLHL2, S100B, PPP1R14A, COQ2, NDUFAF2, RNF7, RAB8B, MKRN1, STRN, TMEM41B, ARL8B, SLC25A38, CSNK1G3, TIMM17A, SLC50A1, ACSS2, ARRDC3, CDK19, KBTBD3, TRIM13, SLC6A9, DDX59, FBXW2, SNX18, DHX37, NUTF2, BMI1, PDE6D, KTN1, ITGB1, PARP1, SRD5A1, TYRO3, PCYT2, RCBTB1, RNASEH2C, PATZ1, GART, THAP2, IGBP1, DESI1, SLC35A5, TALDO1, SMAD7, ABHD5, MOSPD2, FOXN2, PNO1, VAMP7, CYB5D2, DUSP10, CDC50A, SOS2, UBQLN1, NIPAL3, ILF3, GATAD2A, LRRN1, OSBPL1A, PDHX, IGF2BP2, TMED7, IREB2, QPCT, WDR70, SLC24A2, TFB1M, LDLRAP1, HMOX2, PDLIM2, ERI1, SLC43A2, RC3H1, WWP1, CMTM5, USP20, RPE, RHOF, ALDH9A1, BRAF, BMP1, FAH, ARL5A, PIGQ, LRRC8D, PLOD1, RMND5A, DHCR24, TMEM63A, MAPKAPK5, M6PR, SRP14, RRAS2, GMPR2, RFFL, TNIK, KPNB1, FBXL5, LINGO2, LDAF1, SLC35A2, DOT1L, THNSL2, PLEKHB1, PLEKHF1, SCHIP1, RSF1, CLMN, BNIP3L, ARHGAP12, PCDH9, CAPN5, DAZAP1, CDK5, P2RY12, EZH2, NCOR1, RPP30, SIK2, PIGF, FNTB, NKD1, MOG, SULF2, MLLT10, NRM, DLG1, DCUN1D1, ARHGAP17, SHKBP1, CDC42SE2, PDE8A, MRPL54, OLIG2, USP6NL, ARID4B, RAMP2, ABL1, PDE3B, SFT2D1, ARPC1B, ENDOD1, PPP2R5C, KNDC1, MAPRE2, PROM1, TBC1D23, LIMA1, CHD7, GNPTAB, TMOD2, PRKDC, POLR2J, CTSA, SLTM, GRAMD2B, TBC1D15, YWHAQ, OLIG1, INPPL1, WRAP53, SCAMP4, SLC35A3, PPP1R21, SNX15, PTPRE, ORMDL1, RPIA, MOB3A, SPATA2, SYNCRIP, THBS3, SLC27A4, CDCA8, RCC2, PHC3, NRXN1, DST, BAG1, GSS, PDK3, ELOA, RAPGEF5, VPS4B, DICER1, FOXK1, SCAMP5, LAMP2, P3H1, POLR3E, TSPAN15, ALG14, GCLC, YIPF6, PPP1R16B, STX2, TMEM170A, SHISA4, KLHL17, ATP9A, ANKRD44, BRCA1, METTL4, ARSB, TRADD, MAN1A2, NGDN, MBIP, LRRC1, MAPK3, CCNT2, PDCD6IP, TTLL5, ANP32B, TRNT1, GPR176, RER1, PIM3, SIRT2, ITCH, IDI1, ERH, MRPS26, TAPT1, STK11IP, PLK3, ZDHHC7, RAB10, ADD1, TBCCD1, LARP6, PXN, CTR9, COMMD4, ERO1A, SAMD4B, SRP19, REEP5, ARHGAP23, ARHGEF10, TIMM10B, RAB31, TBC1D20, SNX13, ICMT, SETDB2, MRPL24, HSD17B12, CRYAB, MAP4K5, MAPK8IP1, DPY19L1, CDR2L, SLU7, EXOG, RAD1, VPS37A, FBXO28, RAB14, SRI, PCNX1, TAF9B, TRAK2, SYT11, ALAD, CD68, TMCC3, SPSB1, PMVK, MAP3K11, TBC1D5, PGAP2, PRDX2, APH1A, PIKFYVE, LTV1, SLC44A1, RAB4B, SPECC1, ACACA, ASNSD1, RPSA, S100A13, KDM6A, PICALM, LSM5, ELOVL4, SCFD2, CORO1B, NUDCD2, LGI3, IGSF8, GGPS1, IL1RAP, TAP2, PANK3, PPARD, EIF4E3, ADAMTS4, PSMB2, ATRN, MEIS1, LZTS2, NAT9, CNTN2, FRMD4B, SSR4, GPHN, MOB3B, TRAPPC10, MATN2, PPP1CB, TFDP2, TBCD, THAP1, SCRN1, GSTO1, MED31, LRRC61, TMEM178A, MAST3, ERBB3, NFATC2IP, ARIH1, CRLF3, EFHD1, YWHAE, GIPC1, TUT4, USP36, MGAT3, TNNI1, CILK1, TMBIM1, CADM4, PDE4DIP, DYNC1LI2, UBL3, BBX, TMOD1, DCTN4, DSTYK, FGD3, GNG12, PTPRJ, WAPL, CSF1, FRYL, SEC24C, APBB1, DNAJA2, NLK, PARVB, RAD51D, CHST8, PLOD2, EHD3, RBM39, RAB40C, TADA1, CLK4, SLC25A32, SPATA13, PAM, SLC39A3, CDK2AP1, CSNK2A1, KDM6B, MIF4GD, JPH1, SEMA6A, RALGPS1, PUS7, ARHGAP35, HMGCS1, DRAM2, HMBOX1, GPSM2, FARP2, PLXNB3, CEBPZ, ELOVL7, ZC3H7A, SYNGR2, KIF21A, CDH6, HMG20A, CYB5B, MRPS7, PMEPA1, ASXL3, ABCB10, REXO2, DUSP11, ELMO1, NOL8, NINJ2, FNTA, XAB2, TNKS2, PTPRD, EPCAM, SUSD5, RTN4, ARFIP1, CDON, GADD45A, PPM1L, ENOPH1, RNASEH1, ACY3, DIABLO, ORC2, EPS15, ATPAF1, BACH2, HS3ST1, NDEL1, SGK1, PAF1, EDEM2, DDX21, SSPN, PHF8, SNUPN, NEMF, MPZL1, PPP2R2A, CAP1, CDR2, SNAP23, SORCS1, TMLHE, KIF1A, CPSF2, APLP1, MORF4L2, POLE3, PDGFRA, SEC23B, ANXA11, RC3H2, TMCC2, DIP2A, RDX, CLGN, KLHL20, CERS5, PLCL1, FSCN1, IMMP2L, SERINC5, PLP1, SCAF11, SEMA4F, AUH, LSM7, ZSWIM6, ACLY, PFN1, ATP8A1, CLASRP, MICU2, EPRS1, SFPQ, EAF1, PRPF40A, TIAL1, ENPP2, SCAMP2, RNF130, MAP3K3, PDGFA, SSR2, PUS7L, WSB2, LSM14A, CLDND1, PTTG1, WNK1, RGS3, PAK4, LDLR, MDM4, RASL12, PA2G4, XRCC3, PDE1C, IMP4, KLHL5, RPS6KB1, CCNK, CD47, COMMD3, ELMOD2, HMBS, HEATR3, GALNT10, ABCC1, ANKRD13A, FBXO8, APOD, ITPK1, MSL2, LANCL1, RHOU, NCALD, GATM, BPNT1, ADAM23, SCRN3, CDKN1C, SCRIB, VKORC1, HDAC5, MAPK6, GBA1, NPC2, PIGC, MYEF2, DNM3, BPGM, RGS16, SLC8A3, TJAP1, SLC29A3, RIOK3, ETF1, KCTD4, SLC9A9, RPL14, SOX8, SLC9D1, BIRC2, FEZ1, PLOD3, RBM28, SH3D19, FAM234A, TCTA, ANKIB1, EDIL3, KLK6, BRCC3, RTKN, GPD1, KMT5A, PDXK, GOLGA7, YIF1A, SLC4A2, UVRAG, LUC7L2, USF2, PLEKHA8, JMJD1C, GKAP1, ZFAND5, MGP, SEMA4D, RASGEF1B, LCORL, TM7SF3, DBNDD2, PAWR, CCDC86, CDK18, COG4, SGK2, DDX52, SNX1, ARF4, IAH1, EML1, PLEKHJ1, MBP, BCHE, SLC6A8, CDK4, ZEB2, COL20A1, MCAM, NPB, NFKBIB, CTPS1, PAFAH1B2, FNIP1, STEAP2, SH3BP4, CCT4, GOSR1, DEPTOR, UBE2I, FBXO7, SLC15A4, EPN2, EFS, NFIL3, TMEM62, ACSL1, FKBP1A, CCNY, MLH3, PIK3R3, SNX6, RP9, ARSG, ZDHHC9, AGPS, SLC25A1, VLDLR, AGAP1, COL9A3, RFTN1, SF3A2, ZBTB7B, GINS4, PHC1, VMP1, MYO1D, ACTR1A, RNF141, DPYSL2, YME1L1, TMED10, CEP85, LTO1, SHMT1, LSS, CD81, FA2H, SCCPDH, GCA, GPR137B, CDC37L1, SREK1, ZNRF1, ADAM19, DNM2, TNFAIP6, APOOL, CTSK, SS18, RBM22, DDX54, AMOTL2, H1-2, MARCKSL1, ALOX5, SMARCA5, ARL2BP, SLC26A11, PPT1, SLC35E3, CORO7, SFT2D3, WDR41, SLC12A2, POP4, TLE2, LHFPL3, SSNA1, UBOX5, R3HDM1, INTS6, APPBP2, CCNL2, EIF2AK3, RND2, PARL, CNKSR3, CPEB2, KIF5A, BACE2, MYO5A, CTNNAL1, NUP214, MAL, CPD, UXT, ARL2, PAFAH1B1, GLCCI1, PCBP4, CHD4, IMP3, COL9A1, MYCBP, DOCK10, NCOR2, MTA3, ASPA, LSM3, MTMR7, NCAM2, LCOR, DNAJC19, IARS1, CD2BP2, BLZF1, GFRA1, ZDHHC24, YY1, RPS27L, PHLDA3, CTBP1, RAPGEF4, DNAJC16, ABHD4, KIF13A, ZDHHC20, PIP5K1A, TBC1D10B, MAPRE1, C1GALT1, TXNL1, AKTIP, ZYX, BAZ2B, CLN3, ARIH2, NUDT8, DNAJA4, USP30, TBK1, DGKA, SLC26A2, ADAM9, ELAVL3, TRUB2, SRSF6, PCP2, DNAJC17, VAMP3, ARVCF, RAP2A, LHFPL2, CEP120, TJP2, MRPL36, NHLRC2, TBL1XR1, GNG11, PTBP3, SOX11, COLEC11, PLEKHA2, NISCH, POU3F1, NKX2-2, RNF44, SYNJ2, EHD4, VANGL1, ELK4, TOMM20, DIXDC1, UFD1, DOCK9, PSMD11, NUDT4B, PDE4B, LITAF, MTMR4, STXBP6, SYNRG, ASB1, HCCS, RUSC2, CPM, OSTF1, CDC42EP1, SIRT7, GPATCH8, FYN, STAM, ELAVL1, FBXO11, PLEKHH1
Column: 12031_2015_641_MOESM8_ESM.xls-Sheet1-Oligodendrocytes

Genes (1513): TM2D3, NUDCD2, GSTP1, ADAMTS4, PTK2, SRSF11, GNG11, PEX1, PHF8, CPSF6, P3H1, KNDC1, GATM, ACSL1, ERBIN, SLCO3A1, GAS7, EPN2, DNAJC24, FBXO32, CLDND1, UBE2D1, CYB5D2, EDIL3, TMEM33, EHD3, SLC24A2, SNUPN, MLH1, EPS15, DSCAM, DYNLL1, DAZAP1, CYTH2, RNASEH2B, INPPL1, ENDOD1, SEPTIN7, PTTG1, CRLF3, GNG8, FUBP1, PGAP2, GADD45GIP1, HAPLN2, R3HDM1, RNF141, ZDHHC20, PIK3C2A, PATZ1, MPZL1, GINS4, PRRC1, NMRAL1, GNG4, ATRN, ZDHHC14, RAD23B, MAPK3, C1QC, MAP3K11, ANKS1B, SIK2, PNPT1, SHROOM3, MRPL24, ARVCF, NISCH, SEMA6A, APOD, DOCK4, SRD5A1, TULP4, PSMB2, DLGAP2, DHX37, SH3BP4, CASK, MYO1D, PANX1, RAPGEF5, LBR, TPD52, SIRT2, SLC6A8, CYFIP2, HDAC1, TES, RALY, BNIP3L, CCNY, RASL12, ACTR1A, SPAST, TNFAIP6, PDCD6IP, SRSF6, PAK5, JPH1, CAP1, AGPS, S1PR5, KIF5B, LDLRAP1, PTBP3, CLK4, TAPT1, MDM4, ITGB4, PPARD, RAP2A, SRFBP1, HOMER3, PTPRE, CARHSP1, ALDH3A2, MGP, THAP2, UBOX5, PDLIM2, RC3H2, CLN8, IFNAR2, DNAJA2, ZFPM1, PDGFRA, OSTM1, DDR1, CHD7, SCAMP5, CLTA, LHFPL2, SLC38A2, LSM7, FNTA, BPGM, KLK6, SERINC5, TCF25, PPP1R16B, ABCA2, SHISA4, RNF130, BRWD3, S100A16, H1-2, FOXN2, SYNJ2, MTMR7, YME1L1, DNAJC19, DIABLO, P2RX4, RPS3, HMGCS1, PIAS4, LIPA, C1QB, PCOLCE2, GNA12, OLIG2, MRPL54, ACVR2B, ATP5MC2, FBXO8, SORCS1, CHFR, SLC15A4, RPS6, ATP9A, CDC37L1, REEP3, ERH, CLGN, ETV1, SCHIP1, YIPF6, KDM6A, OSBP, ANKRD13A, BLZF1, FRMD4A, CDK2AP1, HEXB, GRB2, DPYSL2, STX17, RAPGEF4, LBH, SDF2L1, ARHGDIA, PARL, VAMP3, SRSF9, HIRIP3, THSD7A, ZBTB7B, STARD13, KAT2B, STIMATE, TSPAN15, MRPL36, AGAP1, TIAL1, NFKBIE, CTSA, PAK4, HDLBP, HHIP, RAD1, RGS16, ST18, NARF, BAZ1A, KIF21A, ANKRD44, VANGL1, SEC24C, BAZ2B, SPECC1, XAB2, GPD1, CCNJL, EDEM3, BACH2, SEMA5A, SMAD7, TYROBP, GPR155, GOSR1, RMND5A, SYNGR2, ZBTB43, PSMB6, SDF4, TPM1, SRSF2, PPP2R2C, RPP40, USP16, PCYT2, NFASC, FDPS, CTBP1, EIF5A2, RIOK3, DLG1, SNX13, HLTF, GALNT13, MLLT10, TMEM170A, ILK, SLC6A9, HCCS, PCDH9, VAT1, LAPTM5, GMPR2, FKBP9, PLEKHF1, SNX1, ENOPH1, DTX1, HACD1, LANCL1, CCDC89, WDSUB1, TDRD7, COMMD9, CYB5B, PDE4B, WSB2, EDEM2, UNC5B, TJP2, SCCPDH, SF3A2, SCFD1, S100B, UBL3, MAPK7, B3GAT1, SFT2D1, APBB1, TUBB4A, RPS12, BCAT1, FBXO11, STT3A, BMI1, RASSF8, WNK1, KIF13A, LDLR, GSN, RAN, TMEM106B, RIOK2, SNX18, CRTAC1, DLL3, PLEKHB1, ELMO1, FAABTP, PLOD2, LIMA1, RNF43, ARL5A, SGK2, SFPQ, LARP6, PPP1R21, CDC40, GBA1, MDM2, PAWR, PPP2R5C, PICALM, LMAN1, PMVK, PPT1, CTNNAL1, PAFAH1B2, MAP3K7, RAB4B, NPB, FZD5, PYCR2, ARHGEF2, GPHN, CCDC86, DACT3, TRNT1, DGKA, TMEM98, HINT3, DCUN1D1, SH3GLB1, YWHAE, ABCC1, PAPSS1, EIF2AK1, SAMD4B, PLEKHH1, DCT, SLU7, FEZ1, VPS36, YWHAQ, TRIM13, CDON, DPY19L1, FASTKD4, ABHD4, RHOA, UXT, PCDH7, FA2H, SPATA13, CNTN1, LRRN1, LAMP2, ARIH1, PPP1R14A, FRMD4B, KBTBD3, GLCCI1, SLC9D1, RALGDS, PSME4, FOXK1, UBE2I, MKRN1, ELAVL3, STK10, HEATR5A, LPCAT2, LPAR1, CDH6, TLE2, EHD4, MICALL1, SLC26A2, RASAL2, DEGS1, GRAMD2B, RPL14, NAT9, KIF1B, TAF11, WIPF1, MOB3B, CHURC1-FNTB, LPGAT1, RFFL, SBF1, FAH, NSD1, ENPP4, NEK3, MYEF2, ZFP64, KPNB1, BICD2, TMEM123, PHLDA1, CSF1, NHERF2, TMEM108, ASB1, SLC45A3, RRAS2, TRIP11, CD9, ARHGEF10, SYT11, CCNK, GSTO1, CSNK2A1, NUDT16L1, CALD1, BIRC2, AUH, DDX59, ARL2, HMOX2, PTPRO, ATP6V1G1, SYNGR1, FGFR1OP2, VPS8, POLE3, SCRN1, FAR1, RAB40C, RCC2, SCFD2, APP, STXBP6, PCDHB10, NCOR2, CDCA8, PIGC, AGFG1, ATP8A1, KAT14, HACL2, TRIO, JMJD1C, CD81, GNAI1, ST8SIA3, TMBIM1, PLCH2, CDH10, ZZZ3, ADIPOR2, PHC1, TCF7L2, OMG, SHKBP1, RPP30, ARHGEF7, GADD45A, FARP2, INTS6, PPP1CB, KLHL5, HOOK3, CHD4, RC3H1, RP9, PFN1, PHLDA3, EIF4E3, RNPEPL1, LINGO2, MRPL14, SLC33A2, TMEM14C, FYN, CDK19, YIF1A, OSBPL1A, SREK1, RPSA, RBM4B, ZDHHC9, PLPP2, MAPK8IP1, KANK1, CDH11, NRXN1, PIP5K1A, RTN4, IQCE, TRAK2, DICER1, PTPN11, MTA3, SNX33, DGAT2, HIPK2, TIMM17A, LAMP1, TMCC3, RNF44, BCAS1, NOLC1, HS3ST1, HADH, BIN1, ZEB2, TRIM24, TSPAN17, ABCB10, STARD3NL, FBXO7, LRRC61, SOCS6, DUSP11, PVR, SLC25A51, TMBIM4, RYBP, TFDP1, WDR70, ELOA, CERS2, RBM28, NKX6-2, SCARB2, DAAM1, ANLN, ARRDC2, RNF7, LZTFL1, ME2, SEZ6L, PCYT1A, KCNJ10, RBMX, TGFA, PRPF40A, SSNA1, CPOX, MSL2, EAF1, PIGZ, GAMT, RAB32, COBLL1, SEMA4D, ZBTB1, JPT2, KLHL20, NINJ1, TDRKH, EML1, PIKFYVE, LMTK1, PARVB, TRADD, COPA, SETDB2, COMMD1, SSPN, SBDS, IPO13, RCBTB1, ITPK1, PPM1L, MACROH2A2, STK39, CC2D1B, ABTB2, ACAT2, FBXL5, CCNL2, SLC25A15, MAST3, SLC35A5, NCAPG2, KDM6B, NCOA2, PKP4, NT5E, TSPAN2, TCTA, DIXDC1, LRRTM2, GRIA4, GRIK5, ATP2C1, SLC50A1, RAB33A, CEBPZ, STAM, DLL1, NPC2, RSF1, RAP1GAP, RAB2B, LDAF1, SLC43A2, SCAMP2, EIF2S2, NPC1, BET1, GNG12, PLEKHG3, PLXNB3, ARAF, GIPC1, PCM1, ATF6, NCOR1, CCT4, PHACTR1, ABLIM2, SCN8A, MBP, DNAJC17, ARL8B, EFS, UVRAG, SPATA2, CD2BP2, NLK, IFT140, SLC12A2, LATS2, DEPDC1B, SEPTIN2, DEPTOR, NKIRAS2, SSR2, UBQLN1, PAK2, NEMF, MED31, CD68, RAMP2, PPFIBP1, TFDP2, PROX1, CDYL, ITCH, TRIM36, SOCS5, NIPSNAP3A, EPHB1, PSKH1, MAP4K4, FSCN1, IMP3, RALGPS1, ATG4C, ST3GAL6, TNS3, SPOP, GPR17, RAB21, TAB2, TALDO1, PTPRJ, DSCAML1, ZDHHC7, CSAD, ELOVL1, CDV3, TMLHE, CENPQ, IAH1, CEP97, DST, PHACTR3, PPP3CB, EIF2B3, EPRS1, GSPT1, ASNSD1, MTAP, GAL3ST1, PLEKHG1, PADI2, STAM2, RER1, SIVA1, MSTO1, TBC1D14, CDC42SE2, ZNRF1, PDE7A, ARIH2, ALAD, COPS2, SPART, DUSP26, HEATR3, POLR3E, MICU2, PDHX, ZBED4, CLIC4, MRPL53, CDK18, ZDHHC8, GJB1, PXN, RAP1GDS1, MLH3, ANO4, TPST1, FBXW2, MTUS1, MVD, NFKBIB, MAL, PIP4P1, MON2, SCRN3, REXO2, CNKSR3, PACS2, MAPRE2, ACTL6A, PRKCSH, CDKN1C, LYSMD3, STX6, USP36, USP6NL, SIRT7, SLC26A11, SLC16A7, SEC23B, NVL, ADAM19, MOSPD2, DUSP7, HMBOX1, PLLP, TBC1D16, LSM3, PANK3, GART, APBB2, PA2G4, EFNB3, ABL1, ZYX, ARHGAP12, ARPC1A, DCPS, PRKCZ, CAPZA1, CSTB, ARSG, ELOVL4, MYCL, SYNPO, EGFLAM, DERA, FBXO45, NEDD1, IARS1, BICD1, MAN1A2, CPSF2, NCAM2, ZSWIM6, CYLD, TRAPPC10, PSAT1, DOCK9, DENND5A, SEMA4F, CILK1, S100A13, TPD52L2, P2RY13, HDAC5, IGSF8, RBL2, ARSB, UCKL1, L3MBTL2, JOSD2, PLEKHA8, WDR41, NHLRC2, PDE6D, CORO1B, RAPGEF1, ARHGAP17, APOOL, TGFBR1, CASKIN2, PSMD6, M6PR, PABPC1, ARFIP1, TXNL1, COLEC11, SNX5, ADD1, TMEM163, PPM1D, LITAF, EPCAM, SFT2D3, SLC25A1, MTMR2, SCAF8, NUDT8, DSTYK, ERBB4, CDADC1, RPS6KB1, WDFY1, RGS3, RBM22, GTF3A, SNX15, ALG14, SOS2, USF2, SLC71A2, HADHA, GMCL1, GCLC, TJAP1, SS18, HERPUD2, ETV3, LIMS2, LRRC1, PCNX1, DUSP28, RIOX2, RBM39, PHF20L1, CDR2, DOP1B, AEBP2, ULK2, PLEKHJ1, HNRNPAB, SLC31A2, HSD17B7, VPS53, CDK14, DESI1, TAF1D, SOX8, FECH, GNPAT, NKTR, TSHZ1, ZCRB1, NRM, RPS27, SOX11, MTMR4, NKX2-2, RNASEH2C, SGCB, SPTLC2, ARRDC3, STAT1, CD47, CYTH1, C1QL3, LTV1, EFNA1, MAN2B1, REEP5, NRAS, RASGEF1B, CALU, AGPAT4, XRCC3, MBNL2, NCALD, CIAPIN1, PIM3, SLK, DIP2B, VBP1, TRIM59, FBXO36, STRN, OSTF1, COL9A2, SEPTIN4, ARF4, MBD5, USP30, UST, WARS1, EN2, IPPK, GTF2F2, SIAH2, CNOT6, LIG3, SNAP23, NFATC3, CDC42EP1, TNKS, VPS37A, SMURF1, PHC2, SPATA6, TMEM181, RPIA, KLF13, RAB14, MXD1, MAPK6, DNM3, POMGNT1, CSNK1G3, LCORL, CUL9, NPM3, SAMD8, CAPN5, ELL2, TBC1D23, CLIP3, RAD51D, CCNT2, TCP11L2, GMNN, ORC2, NUDT4, TMEM117, NDRG1, RAB39B, SMARCA5, ZZEF1, BCL7A, ATPAF1, FAM174A, WLS, ANP32B, SGO2, RDX, SLC35E3, CDC42EP2, CGRRF1, RNASEH1, PARP1, RUSC2, NUP214, MBIP, KIF26A, RNF41, MMP2, IGF2BP2, PALS1, EFHD1, CLASRP, GPR137B, PDE3B, ANKIB1, UNC5C, SEC24A, TMEM9B, USP48, APH1A, ORMDL2, SLC11A2, PCP2, TADA1, FRMD5, ARPC1B, DHX16, NINJ2, KCTD4, CREB3L2, TAF9B, THNSL2, AACS, FNIP1, SEMA3D, PAK1, LLGL1, STMN4, YPEL2, HR, SEPTIN8, ANXA11, CFL2, FAM234A, AKTIP, TRIP4, KLHL2, PDXK, ACY3, TMEFF2, KIF13B, SEC13, FUBP3, ADAM23, BMF, PRKG2, TRUB2, PLOD1, STARD3, CADM4, AP3M1, SFTPC, MCAM, SLC4A2, SEC62, MOB3A, SOX6, EXOG, SV2A, KDM1B, GNB4, RND2, ZC3H7A, PMEPA1, BSDC1, PHC3, NR2C1, RAB8B, CLMN, ELOVL6, NFIL3, SPSB1, PLP1, POP4, SH3BP5, TBCCD1, PDE1C, CLN3, DNAJA4, TMEM62, MPHOSPH6, PTGR3, DRAM2, LRRC42, JARID2, ADIPOR1, IDH1, NSMCE3, DYNC1LI2, ENTR1, MRPL48, SLC35A3, MOG, BMP1, C1GALT1, GPC1, TMEM141, COBL, TYRO3, RNPC3, SLC35B2, TMEM41B, TBL1XR1, UFD1, CXCL12, ADAM9, BAG1, MOBP, ABHD5, PELI1, PUS7L, KCNA1, PEX3, UBE4A, GNPTAB, JMY, GRHPR, TBC1D5, PRDX2, SEMA3E, ELMOD2, BACE1, TIMP2, KIF1A, TMTC2, CTR9, FGD3, SLTM, TUT4, LGI3, TTLL7, RNF122, SLC44A1, NDUFAF2, SPTLC1, THAP1, TBCD, PCGF3, SSR4, TSC22D4, EHD1, PAM, SLC25A38, EIF5, ORMDL1, PDK3, CYP27A1, GLTP, ARID4B, TSPAN12, MEIS1, DNM2, ARL2BP, ARL5B, PSMD11, SRP14, PYCR1, IGBP1, EIF2AK3, BRCC3, LDB3, COQ2, DNAJB12, UBE2J2, UBE2G1, MAP6D1, SLC1A1, BCAR1, SGK1, PLAT, KIF5A, RFTN1, IMMP2L, VLDLR, POU3F1, EIF4E2, GMFB, ANKRD49, BACE2, ENPP6, CERS5, ASPA, YY1, MRPL20, ITGB8, DUSP10, PNO1, LCOR, SLC35A4, TNKS2, VAMP7, FKBP15, COL9A3, RERE, ACSL3, BMP4, BCHE, ADI1, ERBB3, ANKRD28, PTP4A1, SEL1L, TMED7, SHMT1, TMEM63A, PLEKHA1, CLN5, FKBP1A, MAPRE1, MAP2K5, USP39, GALNT10, EPC1, POLR2A, VKORC1, ZDHHC24, VCAN, NIPAL3, TMOD2, MYT1, HUWE1, TFB1M, WASF2, MORF4L2, PIK3R3, SRI, ERI1, RAB4A, DUSP9, QRICH1, PTPRD, SNX6, STEAP2, CNMD, LUC7L2, STOX2, TMCC2, TAP2, FBXO28, BRAF, VPS4B, RPS27L, PHLDB1, TMEFF1, ALOX5, DBNDD2, GTF2H1, CNTN2, CTSK, AMD1, AFG2B, MGAT3, NRDC, CDS2, DCAF7, MTHFD2, CPM, GNG7, NCBP2, STK11IP, PDE8A, NFATC2IP, CDK5, LRRC28, QPCT, FZD3, DNAJC16, DUSP16, STX2, BBX, PDK1, CDR2L, IDI1, QDPR, CEMIP2, ITGB1, SGCE, LSM5, CORO7-PAM16, KLHL4, PRICKLE1, SCAF11, MARCHF8, UBE2E2, IRX1, PLK3, PAN2, GOLGA4, TXLNA, KLHL17, MRPS26, ZFAND3, CLDN11, PDZD8, MPPE1, EZH2, ELK4, DHCR24, NOL3, GFOD1, MRPS7, YTHDF3, RHOG, SYMPK, YEATS2, NGDN, RIMS2, GRB14, PROM1, DOCK10, SLAIN1, MIF4GD, GNPNAT1, INTS4, FAIM, MAP4K5, GOLGA7, TBC1D20, STAMBP, INTS6L, FIGN, TBK1, ATP11A, SULF2, RBM3, NOL7, RBBP4, TCF12, PLEKHA2, AMOTL2, MYCBP, TM7SF3, TOMM20, TM9SF3, SYTL2, COL20A1, MATN2, APLP1, SLC9A9, ZFAND5, CMTM5, MAN1C1, PIGQ, SLC71A1, MAPKAPK5, CACNB4, GAB1, WRAP53, KMT5A, AIG1, NPAT, DNAAF5, COMMD4, RNF13, NCAM1, ETF1, NKD1, NOL8, GPR62, OGA, SNX30, DCTN4, CNTN3, SLC39A3, GNL2, TMOD1, RAC1, THBS3, MSH3, IMP4, CCDC134, PEX2, FRYL, TSSC4, PDGFA, SOX10, PPP2R2A, ACSS2, PLCL1, COMMD3, SH3GL3, GFRA1, CEP120, JAM3, PLOD3, AGO1, NUDT16, TBC1D10B, GPR176, RHOBTB3, TTLL5, ELAVL1, CDC50A, PAF1, LTO1, CCNYL1, GSS, TNNI1, NIPA1, GPR34, DDX21, ST6GALNAC3, KTN1, SLC29A3, PCBP4, CRYAB, PIGF, ERO1A, EVI2A, TMEM134, SRP54, WAPL, TMED10, SUSD4, SYNCRIP, P2RY12, USP20, APPBP2, ZFP14, DDX54, PAFAH1B1, MTIF2, SLC25A32, HAUS2, HMG20A, LHFPL3, GTF2F1, LZTS2, CD82, MGLL, CD53, ACLY, GATAD2A, CTPS1, PHYHIPL, OLIG1, RABGAP1L, PGD, GPATCH8, GPR37, ARHGAP35, SRP19, EXOC6B, IL1RAP, PCDHB15, TIMM10B, GAL3ST4, FMNL2, EIF4A1, INTS7, DOT1L, SCRIB, ILF2, SCAMP4, BZW1, CDC7, BPNT1, PLAAT3, LY86, POLR2J, NFE2L3, NUTF2, TBC1D15, TBC1D9B, RAB31, ALDH9A1, OPCML, PUS7, ICMT, GGPS1, ZFYVE27, MVK, CCNDBP1, OPALIN, PRIMA1, DNAJC11, TLN1, ENPP2, E2F3, IREB2, DYNC1LI1, SLC35A2, ILF3, ANK3, FTH1, MTHFSD, RHOF, CPEB2, LSS, SGPP1, MAP3K3, CHST8, TNFRSF21, VMP1, ASXL3, C1QA, THOC6, CHMP2A, DIP2A, CDK4, LRRC8D, WDR26, TRIP12, TNIK, CTSS, RAP1A, FIGNL1, SH3D19, CEP85, GPSM2, WWP1, URM1, C1GALT1C1, XRCC1, BMP2, MYO5A, HSD17B12, NCOA3, NDEL1, CPD, RTKN, MARCKSL1, PDE4DIP, NF2, GKAP1, COG4, TWF1, GCA, PES1, RAB10, SLC27A4, SLC22A5, SLC8A3, MEGF9, BRCA1, ELOVL7, RPE, RHOU, USP25, S100A6, METTL4, SUSD5, COL9A1, TMEM178A, ACY1, IL17RA, ACER3, SEMA4C, TTYH2
Column: 12031_2015_641_MOESM8_ESM.xls-Sheet1-Unnamed_5

Paper: PMC4644211 (part 2 of 11)
